Gene lists read by software from the paper's tables and supplementary files (Rummagene). Names were converted to human gene symbols, whatever the organism studied; row order is not kept.

Genes (8): KCNJ8 SLC2A4 NRAP YIPF7 ABRA TCAP ASB10 CSRP3
Column: main.nxml--Gene
Caption: co-expressed with Abcc9 was KCNJ8, which encodes Kir6.1, a known partner protein of SUR2 (**Table 2**)  CO-Regulation Database Analysis Shows Genes Concordantly Expressed With Abcc9ABRAKCNJ8YIPF7ASB10TCAPSMR2SLC2A4CSRP3NRAP

Paper: PMC6488756
